Paper: PMC3288471
Gene lists read by software from the paper's tables and supplementary files (Rummagene). Names were converted to human gene symbols, whatever the organism studied; row order is not kept.

Column: v1.xml-Table_2-Gene_Symbol
Genes (16): IL6 MAVS IL2RB MAP3K7 TLR4 RARB IFNA1 TRIM5 RIGI CD46 RXRA TLR5 IKBKE TLR7 TLR2 IL4

Column: v1.xml-Table_3-Gene_Symbol
Genes (12): EIF2AK2 IL6R IL4 ACAA1 NFKBIA CSF2RB IL2RB CXCL8 IFNAR2 MX1 CD46 IL12B
